Source: Rummagene, which extracts columns of genes from supplementary tables. Genes are given as human symbols even where the study used another organism, and not in the table's order.

Genes (5): B2M, GATA3, H2AZ1, TBP, YWHAZ
Column: mmc1.docx-0-Gene
Caption: Multimedia component 1

Paper: PMC7837012
